Paper: PMC7262457
Source: Rummagene, which extracts columns of genes from supplementary tables. Genes are given as human symbols even where the study used another organism, and not in the table's order.

Column: Table_3.DOCX-0-ATGs
Caption: introducing the corresponding complementation plasmid in both α and a mating-type atgΔ mutants (see **Supplementary Table S3**)  Click here for additional data file
Genes (9): ATG14, ATG13, ULK1, BECN1, ATG5, ATG12, WIPI1, ATG3, ATG7
